Paper: PMC5058665
Source: Rummagene, which extracts columns of genes from supplementary tables. Genes are given as human symbols even where the study used another organism, and not in the table's order.

Column: oncotarget-07-30084.nxml--Gene
Caption: harbor at last one pathogenic mutation (Range 0 - 5). 22 out of the 2**3**  The ten most frequently mutated genes in our patient cohortTET2SRSF2ASXL1U2AF1TP53JAK2SETBP1RUNX1DNMT3AEZH2
Genes (10): TET2, DNMT3A, SRSF2, JAK2, SETBP1, U2AF1, ASXL1, TP53, EZH2, RUNX1

Column: oncotarget-07-30084-s002.xlsx-Table_S5-Unnamed_2
Caption: mutation profiling. Some samples with low DNA quality performed much worse than the average. **Table S3**
Genes (22): WT1, SRSF2, EZH2, KRAS, TET2, CSF3R, SETBP1, DNMT3A, U2AF1, CBL, IDH2, BRAF, RUNX1, CALR, NRAS, FLT3, NPM1, TP53, SF3B1, IDH1, JAK2, ASXL1
